Source: Rummagene, which extracts columns of genes from supplementary tables. Genes are given as human symbols even where the study used another organism, and not in the table's order.

Genes (14): ADRA1D, BNC1, CACNG8, CDK20, DNAH14, FAM110B, GABRG3, HOXA9, ITGA5, NRN1, SYT2, TPBG, VWA5B1, ZNF503
Column: AJH-100-218-s001.docx-2-Plasma_MDMs

Paper: PMC11705204
